Paper: PMC11873037
Source: Rummagene, which extracts columns of genes from supplementary tables. Genes are given as human symbols even where the study used another organism, and not in the table's order.

Column: 41467_2025_57241_MOESM1_ESM.pdf-16-Gene
Genes (11): ALDH1A3 BRAF FOXO1 GCK INS LDHA PDX1 PIN1 RELA SLC2A2 USP8
